Paper: PMC11457865
Gene lists read by software from the paper's tables and supplementary files (Rummagene). Names were converted to human gene symbols, whatever the organism studied; row order is not kept.

Column: jciinsight-9-179680-s105.xlsx-Stabilized_Proteins-PBMC_Intact
Genes (103): ADI1 PCTP GCHFR PDHB EEA1 HYPK CDC34 MRNIP PDHA1 AKAP9 CD96 LUZP1 CIRBP UQCC1 PABPN1 TFPT MAP1A KHSRP SHC1 ALYREF MYL9 RANBP6 PSMG4 MIB1 PHC2 THBS3 ZFYVE16 PANK4 HMGXB3 CYTH3 ATP5PF METTL25 AIF1 ARFGAP3 ATF7-NPFF CRTC1 ALDH7A1 DENND5A TFG POLR1D RNMT DUS3L SEC61A1 GPD1L CLU ME2 EVI5 ZFP36 ILF3 CCL8 MFAP1 UBAP2L TMPO FGR FGB BAG1 SHB TSEN15 MDP1 AP1M1 DUS1L PRRC2B BRD3OS UFM1 HMGCS1 CLIC2 GALNS NAT1 DLST FGG F5 MYMK HOOK2 TMEM126A HSPD1 SLMAP COXFA4L3 EPS15L1 HMGN3 THBS1 EMILIN2 PEDS1-UBE2V1 DNM1L RASSF5 RIOK2 KIDINS220 FAHD2A CDC37 PIP4K2B SFXN3 ARL2BP NKAP FAM76A DPH5 CRKL SCRIB CHST9 SPR NEK3 GAA SMARCE1 TCEAL3 SIGLEC1

Column: jciinsight-9-179680-s105.xlsx-Stabilized_Proteins-K562_Intact
Genes (96): ZNF541 KYAT1 GLG1 PEPD FAHD2A GYS1 TXNRD1 RPL35A DUS1L SPR PSMB5 SRC AGL RPL37A ICAM1 GSR CTBP1 RPS8 NT5DC2 TXNRD2 TKT OR10A2 LSM6 RPL30 RPL13A MICOS13 TYW5 NOL11 HTD2 CISD2 CRKL PYGB SNRPC NCBP2 CRYZ FAHD2B AIFM1 NENF LDHD AKR1B1 GYG1 TTLL8 PPIP5K2 TMLHE MXI1 NHERF2 WBP11 NAT1 TTL ESS2 PRDX2 C19orf25 DYNLRB1 DUS3L PYGL EXOSC2 UQCRB POLR3K ALKBH4 SELENBP1 EMG1 MFGE8 GMNN ALDH2 NACA RTN1 NPHP1 RBM42 YES1 AACS CCDC124 HINT1 FGF2 COMT RBBP5 KGD4 NDUFS4 RPS3 CTSL TIMM10 TCP1 DUS2 PSMD3 RALA UBAP2L WDR73 RPS28 TRIAP1 F11R COA6 NEBL PPP6C RPL18A CISD1 NDUFS6 SNRPG

Column: jciinsight-9-179680-s105.xlsx-Destabilized_Proteins-PBMC_Intact
Genes (69): TSFM DDX5 IFIH1 RPS6KA5 OPA1 CANX CD300A MYO1G ANXA4 SCAMP2 AIMP2 NUP88 NIPSNAP1 RIGI MYD88 ASCC1 SDHA HADHA EPRS1 CD38 COA5 RAB21 PTPN2 NHLRC3 MROH7 ZNF22 MAPK4 DTX3L GFM1 GRHPR PTPRC UFSP2 NDRG1 STX4 VDAC3 CNP PRG2 MRPL17 PPP1CA PARP10 WAC CNOT10 ISCU PPP1CB UBE2Q1 RASGRP2 MCCC1 NIPSNAP2 FSTL1 IDH2 ARHGAP26 CNOT8 SUPV3L1 COX17 GKAP1 ILK SEC23A TAF2 STAT4 CELF1 CPNE1 STXBP3 STAT1 GZMA DOCK8 MX2 CA3 DENND3 PTPN1

Column: jciinsight-9-179680-s105.xlsx-Destabilized_Proteins-K562_Intact
Genes (23): DCAF7 BDH2 PTPN2 GRB2 UBR1 OPHN1 NIPSNAP1 PTPRA PTPN1 PPFIA3 NHLRC3 GPD1L KIFC1 UBE4A RRP12 VIRMA NIPSNAP2 STAT5A GFPT1 AGPS JAK1 BRAF QDPR

Column: jciinsight-9-179680-s105.xlsx-Common_proteins-Stabilized
Genes (12): NHLRC3 PTPN1 SPR NIPSNAP1 CRKL DUS1L NAT1 DUS3L PTPN2 NIPSNAP2 UBAP2L FAHD2A

Column: jciinsight-9-179680-s106.xlsx-string_interactions-node1; jciinsight-9-179680-s106.xlsx-string_interactions-node2
Genes (8): DUS1L NIPSNAP1 STAT5A DUS3L NIPSNAP2 CRKL PTPN2 PTPN1
